Paper: PMC7985621 (part 3 of 3)
Gene lists read by software from the paper's tables and supplementary files (Rummagene). Names were converted to human gene symbols, whatever the organism studied; row order is not kept.

Column: mmc1.xlsx-TB1_Visit2-Unnamed_1
Caption: Supplementary file 1Significantly differentially expressed (SDE) transcripts IGRA+ vs IGRA- in TB1 tubes at Visit (V) 1 and V2 and in TB2 tubes at V1 and V2
Genes (79): ANKRD22, ST3GAL5, EVI2A, BATF2, RAP1GAP, KCNJ2, PLAAT4, PSME2, SECTM1, BCL3, SPINT2, ACP5, LIMK1, WARS1, PTGIR, VAMP5, TAP2, SBNO2, TREX1, VPS54, VPS8, CISH, CD274, CIITA, GNB4, IFI16, TNFRSF4, PDE4B, TMEM208, KARS1, CIMAP1B, UBD, VPS9D1, P2RY14, SCO2, DUSP5, NBDY, RHBDF2, CYBB, TNFRSF8, SLAMF8, TRAFD1, YPEL3, SAMD9L, IDO1, TRIM22, SCYL3, TMEM205, SOCS1, MGARP, TNFSF13B, PARP10, HLA-DMB, AKAP10, IL4I1, SLC8A1, GNG10, LAP3, PML, LYPLA2, FERRY3, GBP5, IRF8, IGBP1, STAT1, GSAP, MVP, FCGR1A, TNFSF10, PSMB3, GBP3, TNFAIP6, PSMB10, TRPV2, SERPING1, VAMP8, IL2RA, HLA-DPA1, GBP4

Column: mmc1.xlsx-TB2_Visit1-Unnamed_1
Caption: Supplementary file 1Significantly differentially expressed (SDE) transcripts IGRA+ vs IGRA- in TB1 tubes at Visit (V) 1 and V2 and in TB2 tubes at V1 and V2
Genes (31): CIITA, SLC49A4, RASSF2, MID1IP1, UBD, SH3BGR, RNASE6, SLAMF8, PSME2, LMTK1, WARS1, RNASE4, TAPBP, PLAAT4, KARS1, ANG, TMEM208, PPP1R12B, PACSIN2, NIN, NHSL2, CACNB4, CEP63, BATF2, IDO1, VAMP5, MAP2K4, PECAM1, SOCS1, THBD, CASTOR1

Column: mmc1.xlsx-TB2_Visit2-Unnamed_1
Caption: Supplementary file 1Significantly differentially expressed (SDE) transcripts IGRA+ vs IGRA- in TB1 tubes at Visit (V) 1 and V2 and in TB2 tubes at V1 and V2
Genes (72): SCO2, SLAMF8, CES3, EIF5A, CD274, IGBP1, APOL1, PARP14, GBP5, BATF2, NPHP4, APOBEC3D, TNFSF13B, PSME2, FCGR1A, SERPING1, SAMD9L, APOL4, PSMB3, PARP10, VPS9D1, STAT1, GSAP, MVP, PLAAT4, IRF7, PIK3CD, APOL2, KCNJ2, TNFSF10, SBNO2, PLSCR1, SUN2, OAS3, GNG10, CIITA, ANKRD22, TRAFD1, IDO1, CXCL9, HPCAL1, CYBB, SNX27, XAF1, CASP1, RFX5, PSMB10, GBP4, EEF2, SLC8A1, USP22, MRFAP1, SOCS1, SECTM1, RHBDF2, P2RY14, TDRD7, GBP1, VAMP5, GBP3, ATF6, TMEM208, KIAA0040, LAP3, WARS1, KARS1, IFIH1, FERRY3, PSTPIP2, SQOR, UBD, SNX10

Column: mmc3.xlsx-TB1_versus_Negative-Unnamed_1
Caption: Supplementary file 3SDE transcripts TB1 vs negative tube, TB2 vs negative tube at V1, in IGRA-
Genes (20): HSPA1A, PLAU, HSPH1, DNAJB1, TLR2, DNAJB4, RALGDS, HSP90AA1, HSPA1B, TMEM107, SPINK1, HSPA6, SERPINH1, TNFSF14, WDR86, CACYBP, HSP90AB1, EREG, CHORDC1, IGLL5
